Paper: PMC8042949
Source: Rummagene, which extracts columns of genes from supplementary tables. Genes are given as human symbols even where the study used another organism, and not in the table's order.

Column: 12859_2021_4111_MOESM1_ESM.docx-9-Protein_A
Caption: connected in opposite directions (Fig. 5(B)). Then, two original sequences are extended to a (**1**)  Additional file 1: Supplementary information
Genes (6): HNRNPC, LYN, MTF2, PDE6D, RC3H1, SKP1

Column: 12859_2021_4111_MOESM1_ESM.docx-9-Protein_B
Caption: connected in opposite directions (Fig. 5(B)). Then, two original sequences are extended to a (**1**)  Additional file 1: Supplementary information
Genes (10): ELL2, ENAH, HNRNPC, IL4R, MTF2, PCGF6, RC3H1, RPGR, SKP1, SMG5
